Paper: PMC11729681
Source: Rummagene, which extracts columns of genes from supplementary tables. Genes are given as human symbols even where the study used another organism, and not in the table's order.

Column: mmc5.xlsx-Sheet1-Unnamed_1
Genes (18): CCL13, CCL2, CDKN2A, CXCL1, CXCL12, CXCL13, CXCL2, CXCL8, GDF15, HGF, IL13, IL1B, IL4, IL6, MIF, MMP9, TGFB1, TNF
